Paper: PMC8026859
Gene lists read by software from the paper's tables and supplementary files (Rummagene). Names were converted to human gene symbols, whatever the organism studied; row order is not kept.

Column: DataSheet_1.docx-2-Target_Gene
Caption: risk factors, such as antibiotic use, hospitalization, high-risk conditions, and medications (details in the **Supplementary Note**)  Click here for additional data file
Genes (33): DDX39B, MICB, HLA-B, ABCF1, LY6G5B, GPANK1, PSORS1C1, HLA-DQB2, HLA-DQA2, C4B, IER3, HLA-DRB1, TCF19, HLA-DQB1, MPIG6B, C4A, RNF5, MICA, BAG6, VARS2, NOTCH4, POU5F1, HLA-DRB5, MUC21, BTNL2, FKBPL, CCHCR1, LY6G6C, PSMB9, SLC44A4, CYP21A2, MUC22, HLA-C

Column: DataSheet_1.docx-3-Gene_name
Caption: risk factors, such as antibiotic use, hospitalization, high-risk conditions, and medications (details in the **Supplementary Note**)  Click here for additional data file
Genes (33): CCHCR1, AIF1, C4B, PSMB9, HLA-DQA1, VARS2, ITPR3, PSG1, PBX2, HLA-B, HLA-DOB, HLA-DQB1, TAP2, MUC21, C4A, C2, HLA-DQA2, APOM, BAK1, LST1, HLA-DMA, HLA-DQB2, ABHD16A, RNF5, PRRC2A, NOTCH4, FLOT1, DXO, ATF6B, HLA-C, AGER, MICA, TCF19
